Paper: PMC9473421
Source: Rummagene, which extracts columns of genes from supplementary tables. Genes are given as human symbols even where the study used another organism, and not in the table's order.

Column: pone.0272020.s004.xlsx-S4_Table-Pangolin_ID
Caption: the average body weight stabilized at 5385 g (n = 7), indicating physical maturity (**S4 Table**)  Details regarding the length and mass of female Sunda pangolins (Manis javanica) at maturity.(XLSX)  Click here for additional data file
Genes (5): C12orf57, C4A, C6, C7, PLAC8

Column: pone.0272020.s003.xlsx-S3_Table-ID
Caption: 4. The regression equation for the growth curve of each cub is shown in **S3 Table**  The regression equation of the growth curve for each cub.(XLSX)  Click here for additional data file
Genes (6): C12orf57, C2, C3, C4A, C5, C7
